Paper: PMC6604411
Source: Rummagene, which extracts columns of genes from supplementary tables. Genes are given as human symbols even where the study used another organism, and not in the table's order.

Column: ECAM2019-8450397.nxml--Cheng-ming_Luan
Caption: patients' symptoms after the treatment with traditional Chinese medicine. The results are shown in **Table 7**  Evaluations for each important grade by combining the data in Tables 5 and 6K1K2K3K4K5K6K7K8K9K10
Genes (7): KRT1, KRT10, KRT3, KRT4, KRT5, KRT7, KRT9
